Paper: PMC1914292
Source: Rummagene, which extracts columns of genes from supplementary tables. Genes are given as human symbols even where the study used another organism, and not in the table's order.

Column: 125_2007_621_MOESM2_ESM.doc-0-Antigen
Caption: reagent (Invitrogen, Carlsbad, CA, USA). The amount of total retinal RNA isolated was approximately **1**
Genes (6): CCN1, TIMP1, TGFB1, FN1, GAPDH, CCN2
